Paper: PMC7921413 (part 3 of 6)
Source: Rummagene, which extracts columns of genes from supplementary tables. Genes are given as human symbols even where the study used another organism, and not in the table's order.

Column: 41467_2021_21650_MOESM5_ESM.xlsx-002_DE-CD34-_Blasts_Calprotectin_AZU1
Caption: all four patients along with data from CD34+ bone marrow cells of a healthy individual**2**  Supplementary Data 2
Genes (2263): AAK1, ABCA1, ABCA7, ABCC3, ABCD1, ABCF1, ABHD11, ABHD2, ABHD5, ABI3, ABL2, ABR, ACAP2, ACAP3, ACBD3, ACER3, ACOT9, ACP3, ACSL1, ACSL3, ACSL4, ACTG1, ACTMAP, ACTN1, ACTN4, ACTR2, ACTR3, ACVR1B, ADA2, ADAM10, ADAM15, ADAM8, ADAM9, ADAMTSL4, ADAP1, ADAP2, ADCY7, ADD3, ADGRA2, ADGRE2, ADGRE3, ADGRE5, ADIPOR2, ADNP2, ADPGK, ADPRH, ADRB2, AFF4, AGAP3, AGAP6, AGFG1, AGO3, AGO4, AGPAT3, AGTPBP1, AGTRAP, AHNAK, AHR, AIF1, AIFM3, AIM2, AKAP10, AKAP13, AKNA, AKT1, ALDH16A1, ALDH3A2, ALDH3B1, ALOX5, ALOX5AP, ALYREF, ANGPT2, ANKFY1, ANKHD1, ANKRD11, ANKRD12, ANKRD13A, ANKRD13D, ANKRD17, ANKRD22, ANKRD44, ANKRD50, ANKS1A, ANO6, ANO8, ANP32B, ANXA2, ANXA2R, ANXA5, AOAH, AP1M1, AP1S2, AP1S3, AP2A1, AP2A2, AP2S1, AP3B1, AP3D1, AP4E1, AP5B1, APAF1, APBB1IP, APC, APH1A, APLP2, APOBEC3A, APOBEC3B, APOBR, APOL6, AQP9, ARAP1, ARAP3, AREL1, ARF3, ARFGEF1, ARFGEF2, ARFIP1, ARHGAP18, ARHGAP19, ARHGAP24, ARHGAP26, ARHGAP27, ARHGAP30, ARHGAP31, ARHGAP4, ARHGAP45, ARHGAP6, ARHGAP9, ARHGEF1, ARHGEF10L, ARHGEF11, ARHGEF40, ARID1A, ARID3A, ARIH1, ARL4C, ARL8B, ARPC1B, ARPC4, ARRB1, ARRB2, ARRDC1, ARSD, ARSG, ASAH1, ASAP1, ASCC3, ASGR1, ASGR2, ASH1L, ASIC2, ASL, ASRGL1, ASXL2, ATAD2B, ATF4, ATF5, ATG16L2, ATG2A, ATG3, ATG7, ATM, ATOSB, ATP10D, ATP11A, ATP11B, ATP13A3, ATP2A2, ATP2B1, ATP5F1E, ATP6V0A1, ATP6V0B, ATP6V0D1, ATP6V1A, ATP6V1B2, ATP6V1E1, ATRN, ATXN1, ATXN1L, ATXN2, ATXN2L, ATXN7, ATXN7L3, AVL9, AXIN1, AZU1, B4GALT1, B4GALT5, BACH1, BAIAP2, BASP1, BAZ1A, BAZ1B, BAZ2A, BAZ2B, BBC3, BCL2A1, BCL2L11, BCL3, BCL6, BCLAF1, BDP1, BEST1, BICD2, BICRA, BID, BIN2, BIRC6, BLOC1S1, BLTP1, BLTP2, BMAL1, BMF, BOD1L1, BPNT2, BPTF, BRAT1, BRCA2, BRD1, BRD10, BRD4, BRD7, BRI3, BRI3BP, BRICD5, BRWD3, BST1, BTAF1, BTBD2, BTBD7, BTG1, BTK, BTN2A1, BUD13, C11orf21, C19orf38, C1orf162, C1orf54, C2, C2CD2L, C2CD5, C3, C3AR1, C4orf33, C5AR1, C5AR2, C6orf89, C8orf82, C9orf72, CA5A, CAB39, CABP4, CACNA2D3, CACNA2D4, CADM1, CALHM2, CALM1, CAMK1, CAMK2D, CAMKK2, CAMSAP1, CAMTA2, CAPG, CAPN15, CAPN2, CAPNS1, CARD16, CARD6, CARD9, CASP1, CASP4, CASP5, CAST, CATIP, CATSPER1, CBL, CBX4, CC2D2A, CCAR1, CCDC144A, CCDC159, CCDC170, CCDC186, CCDC69, CCDC88A, CCDC88B, CCDC88C, CCDC93, CCL23, CCL3, CCL5, CCND3, CCNL1, CCNY, CCNYL1, CCR1, CCR2, CCR5, CCSAP, CD101, CD14, CD163, CD180, CD1D, CD209, CD300C, CD300E, CD300H, CD300LB, CD300LF, CD302, CD33, CD36, CD37, CD4, CD48, CD53, CD55, CD68, CD70, CD83, CD84, CD86, CD93, CDA, CDC42BPB, CDC42EP1, CDC42EP3, CDC42SE1, CDH23, CDHR3, CDK11A, CDK11B, CDK12, CDK13, CDK19, CDK5, CDKN1A, CDKN1B, CDKN2A, CDKN2B, CDKN2D, CDV3, CDYL, CDYL2, CEBPB, CEBPD, CEBPE, CELF1, CENPB, CENPE, CEP162, CEP164, CEP192, CEP350, CEP63, CEP85L, CERKL, CERT1, CES1, CFD, CFLAR, CFP, CHCHD10, CHD1, CHD3, CHD7, CHD8, CHFR, CHKA, CHKB, CHMP3, CHMP4A, CHMP4B, CHN2, CHST15, CHST2, CHSY1, CHUK, CIC, CILK1, CIMAP1B, CITED4, CKAP4, CKM, CLASP2, CLASRP, CLCN6, CLEC12A, CLEC12B, CLEC1B, CLEC2D, CLEC4A, CLEC4D, CLEC4E, CLEC4G, CLEC7A, CLIP1, CLMN, CLOCK, CLPB, CLPTM1L, CLTB, CLTC, CLTCL1, CMIP, CMTM3, CMTM4, CMTM6, CNDP2, CNIH4, CNRIP1, CNTD1, CNTLN, CNTNAP1, CNTRL, COL6A3, COL9A2, COLGALT1, COMMD8, COP1, COPA, CORO1A, CORO7, COTL1, COX17, COX8A, CPD, CPEB2, CPEB3, CPEB4, CPM, CPPED1, CPQ, CPSF2, CPVL, CR1, CREB5, CREBBP, CRIM1, CRIP1, CRIP3, CRISPLD2, CRTAM, CRTAP, CRTC1, CRYBG1, CRYBG3, CSF1R, CSF2RA, CSF2RB, CSGALNACT2, CSK, CSNK1G2, CST3, CSTA, CSTB, CT45A1, CT45A10, CT45A2, CT45A3, CT45A5, CT45A6, CT45A7, CT45A9, CTBP1, CTDNEP1, CTDSP1, CTNNA1, CTSB, CTSC, CTSD, CTSH, CTSL, CTSS, CUEDC1, CUL2, CUL3, CUL9, CX3CR1, CXCL16, CXCR2, CXCR4, CXorf38, CYB5R4, CYBA, CYBB, CYCS, CYP1B1, CYP27A1, CYRIA, CYRIB, CYTH1, CYTH4, CYTIP, DAAM2, DAPP1, DAZAP1, DBNL, DBP, DCAF5, DCC, DCP2, DDX21, DDX39B, DDX46, DDX60L, DEF8, DENND10, DENND1A, DENND1C, DENND3, DENND4B, DENND5A, DEPDC5, DESI1, DEXI, DGAT1, DGKD, DGKG, DHRS9, DHX34, DIAPH1, DIAPH2, DICER1, DIPK2A, DISC1, DISP2, DLG4, DMXL2, DNAAF11, DNAAF9, DNAH1, DNAH17, DNAJA1, DNAJA2, DNAJB12, DNAJC13, DNAJC4, DNAJC5, DNM2, DNMT1, DOCK10, DOCK11, DOCK2, DOCK5, DOCK8, DOK2, DOK3, DOP1B, DOT1L, DPEP2, DPP8, DPP9, DPYD, DPYSL2, DR1, DRAM2, DTX4, DUS1L, DUSP1, DUSP28, DUSP6, DUSP7, DVL1, DVL3, DYNC1LI2, DYRK1A, DYSF, E2F3, ECE1, ECHDC1, ECPAS, EDEM3, EEA1, EEIG2, EFHD2, EFNB3, EFR3A, EHBP1L1, EHD4, EIF3A, EIF4A1, EIF4E2, EIF4E3, EIF4EBP2, EIF4G1, EIF4G3, EIF5, ELF2, ELF4, ELL, ELMO2, ELOVL1, EMB, EMILIN2, EML3, EML4, EMP3, ENTPD1, ENTPD4, EP300, EP400, EPB41L2, EPB41L3, EPN1, EPS8, ERBIN, ERC1, ERLIN2, ERN1, ERP29, ESRRA, ESYT2, ESYT3, ETF1, EVI2A, EVI2B, EVI5, EXOC8, EXTL3, F12, F13A1, F5, F8A1, FAF1, FAM107B, FAM120A, FAM133B, FAM168A, FAM193B, FAM20C, FAM32A, FAM3B, FAM50A, FAM53B, FAM78A, FAM89B, FAM91A1, FAR1, FBP1, FBRS, FBRSL1, FBXL17, FBXL19, FBXL5, FBXO25, FBXO33, FBXO41, FBXO42, FBXO9, FBXW4, FBXW7, FCAR, FCER1G, FCER2, FCGR1A, FCGR2A, FCGR2B, FCGR2C, FCGR3A, FCGR3B, FCGRT, FCN1, FCN2, FES, FEZ1, FEZ2, FGD2, FGD4, FGD6, FGL2, FGR, FHIP1B, FKBP15, FLACC1, FLII, FLNA, FLOT1, FLOT2, FMNL1, FMNL2, FMR1, FNDC10, FNDC3B, FNIP2, FOLR2, FOLR3, FOS, FOSB, FOSL2, FOXJ2, FOXN2, FOXP4, FPR1, FRAT1, FRAT2, FRY, FRYL, FTL, FURIN, FUT4, FYB1, FYN, FYRD1, G0S2, G6PD, GAA, GAB2, GAB3, GABARAPL1, GABBR1, GABPB2, GADD45B, GAK, GALC, GALM, GALNT1, GALNT10, GANC, GAPT, GAREM2, GAS2L1, GAS7, GASK1B, GATAD1, GATAD2A, GBA2, GBF1, GBP2, GCA, GCLC, GGA1, GGA2, GGNBP2, GGT1, GIGYF2, GIMAP4, GIMAP8, GK, GK5, GLA, GLIPR2, GLUD1, GLYR1, GM2A, GMEB1, GMIP, GNA13, GNAI2, GNAQ, GNAS, GNB1, GNB2, GNB4, GNGT2, GNPTAB, GNS, GOLGA1, GOLGA2, GOLGA4, GOLGA6L7, GOLGA8H, GOLGA8J, GOLGA8M, GOLGA8N, GOLGA8O, GOLGA8T, GOLGB1, GP6, GPBAR1, GPCPD1, GPER1, GPR132, GPR155, GPR18, GPR183, GPR35, GPR65, GPR85, GPRIN3, GPSM3, GRB2, GRIK1, GRINA, GRK2, GRK3, GRK6, GRN, GRTP1, GSAP, GSK3A, GSR, GTF2A1, GTPBP2, GUK1, GUSB, GYG1, H1-10, H2AJ, H6PD, HACD4, HADHA, HAGH, HAL, HAUS8, HAVCR2, HBB, HBEGF, HCAR2, HCAR3, HCFC1, HCK, HCLS1, HCST, HDAC10, HDAC4, HDAC9, HDGF, HEATR3, HEATR5A, HECA, HECTD4, HELZ, HELZ2, HERC1, HERPUD1, HERPUD2, HEXB, HIGD2A, HIP1, HIPK1, HIPK2, HIPK3, HK1, HK2, HK3, HLA-B, HLA-DMB, HLA-DQA1, HMOX1, HNMT, HNRNPU, HNRNPUL2, HOMER3, HOOK3, HOXA3, HOXA4, HOXA5, HOXA6, HPS5, HPSE, HRH2, HSPA12B, HSPA6, HSPBAP1, HUWE1, HVCN1, HYCC1, IBTK, ICA1L, ICAM1, ID2, IER2, IER3, IER5, IFFO1, IFI30, IFNAR1, IFNGR1, IFNGR2, IGF2R, IGSF6, IKZF1, IL10RA, IL10RB, IL12RB1, IL13RA1, IL17RA, IL18BP, IL1R2, IL1RAP, IL1RN, IL27RA, IL31RA, IL4I1, IL4R, IL6R, ILRUN, IMMT, IMPDH1, INCENP, ING1, INIP, INPP4A, INPPL1, INSL6, INSR, INTS1, INTS6, IPCEF1, IPMK, IPO7, IQCE, IQGAP1, IQSEC1, IQSEC2, IRAK1, IRAK3, IRAK4, IREB2, IRF2BP2, IRF3, IRF7, IRF8, IRGQ, IRS2, ISLR2, IST1, ITGA7, ITGAD, ITGAL, ITGAM, ITGAX, ITGB2, ITGB7, ITPK1, ITPR1, ITPR2, ITPRIP, ITPRIPL2, ITSN1, ITSN2, IVNS1ABP, JAK2, JAML, JARID2, JAZF1, JDP2, JMJD1C, JOSD2, JPH4, JUN, JUNB, JUND, KANSL1, KAT2B, KBTBD11, KBTBD12, KCNAB2, KCNC1, KCNC3, KCNE1, KCNE3, KCNE5, KCNH6, KCNK6, KCNMB1, KCNQ1, KCTD1, KCTD12, KCTD15, KCTD7, KCTD9, KDM1B, KDM2A, KDM4B, KDM5A, KDM6B, KDM7A, KHSRP, KIAA0232, KIAA0319L, KIAA0513, KIAA0930, KIAA2013, KIDINS220, KIF13B, KIF16B, KIF1B, KIF1C, KIF21B, KIF22, KIF26B, KIF5B, KLF10, KLF11, KLF13, KLF16, KLF2, KLF4, KLF6, KLF7, KLHL17, KLHL18, KLHL2, KLHL8, KMO, KMT2B, KMT2C, KMT2D, KPNA4, KRT23, KSR1, KYNU, L3MBTL3, LACTB, LAIR1, LAMP1, LAP3, LARP1, LAT, LAT2, LATS2, LCMT2, LCORL, LCP1, LCP2, LDB1, LDLR, LDLRAD3, LFNG, LGALS1, LGALS12, LGALS2, LGALS3, LGALS8, LGALS9, LILRA1, LILRA2, LILRA5, LILRA6, LILRB1, LILRB2, LILRB3, LILRB4, LILRB5, LIMK1, LIN7A, LITAF, LMNA, LMO2, LMO4, LMTK1, LNPEP, LOC102723475, LONRF1, LONRF3, LPAR2, LPAR6, LPCAT1, LPGAT1, LPL, LPP, LPXN, LRFN4, LRG1, LRP1, LRP10, LRRC25, LRRC4, LRRC58, LRRC8C, LRRFIP1, LRRK1, LRRK2, LSM11, LSM14B, LSP1, LST1, LTB4R, LTBR, LTK, LY86, LY96, LYAR, LYN, LYST, LYZ, MAFB, MAFG, MAGT1, MALT1, MAN1C1, MAN2A1, MAN2B1, MAN2B2, MANBA, MAP2K1, MAP2K2, MAP2K3, MAP2K7, MAP3K1, MAP3K2, MAP3K3, MAP3K5, MAP3K6, MAP4K4, MAP7D1, MAPK1, MAPK14, MAPK8IP3, MAPKAPK2, MAPRE1, MARCKS, MARCO, MARK2, MARK3, MAST3, MAVS, MBD2, MBD6, MBNL1, MBP, MBTPS1, MCEMP1, MCL1, MCMBP, MCTP1, MCU, MDFIC, MDM2, ME2, MECOM, MECP2, MED13, MED13L, MEF2A, MEF2C, MEF2D, MEFV, MEGF9, MEPCE, METRNL, METTL25B, MFN2, MFSD1, MFSD12, MFSD2A, MGAM, MGAT1, MGAT4B, MGRN1, MICAL1, MICAL2, MICALL2, MICOS10, MICU1, MID1IP1, MIDN, MIER1, MIF, MILR1, MINDY2, MINK1, MIPOL1, MIS18BP1, MITF, MKNK1, MKNK2, MKRN1, MLKL, MLLT1, MLLT10, MMP17, MNDA, MNT, MOB1B, MOB3A, MOB3B, MON1B, MOSPD2, MPC1, MPEG1, MPP7, MROH1, MROH6, MRPL33, MRPL41, MRPS24, MS4A14, MS4A3, MS4A4A, MS4A4E, MS4A6A, MS4A6E, MS4A7, MSL1, MSL3, MSN, MSR1, MSRB1, MT-CO2, MT-ND3, MT2A, MTCL2, MTDH, MTF1, MTHFR, MTIF2, MTMR10, MTMR11, MTMR9, MTPN, MTREX, MTSS1, MVP, MX2, MXD1, MXD3, MYADM, MYCBP2, MYCL, MYD88, MYH9, MYL12A, MYLIP, MYO15B, MYO1C, MYO1F, MYO1G, MYO5A, MYO6, MYO9B, MYOF, N4BP1, NAAA, NABP1, NACA2, NACC1, NACC2, NADK, NAGA, NAGK, NAIP, NAMPT, NAPSA, NATD1, NBEAL2, NBPF1, NBPF10, NBPF11, NBPF12, NBPF14, NBPF15, NBPF20, NBPF8, NBPF9, NBR1, NCAM1, NCAPD2, NCEH1, NCF1, NCF2, NCF4, NCKAP1L, NCKAP5L, NCOA1, NCOA2, NCOA3, NCOA6, NCOR2, NDFIP2, NDRG1, NDST1, NDUFB1, NDUFV3, NECAP2, NEDD9, NEK8, NEMF, NETO2, NEU1, NEXN, NF1, NFAM1, NFATC2IP, NFE2L1, NFE2L2, NFIC, NFIL3, NFKB1, NFKB2, NFKBIB, NFKBID, NFKBIE, NFKBIZ, NGFR, NHS, NHSL2, NIBAN1, NIBAN2, NICOL1, NID1, NIN, NINJ1, NIPBL, NKG7, NKTR, NLRC4, NLRC5, NLRP1, NLRP12, NLRP3, NMUR1, NOCT, NOD2, NOTCH2, NOTCH2NLA, NPC2, NPEPL1, NPIPB11, NPIPB13, NPIPB4, NPL, NPLOC4, NPTN, NQO2, NR3C1, NR4A2, NRBF2, NRG4, NRGN, NSD1, NSMF, NUAK2, NUB1, NUDT16, NUFIP2, NUMB, NUP210, NUP214, NUP50, NUP58, NUP62, NUTM2G, NXPE3, OAS1, OAS2, OASL, OAZ1, OCEL1, OGDH, OGFR, OGFRL1, OLIG1, OPA3, OR10AC1, OR52K1, OR52K2, OR5H14, OR7A17, OR7C1, OSBP, OSBPL11, OSBPL2, OSBPL5, OSBPL8, OSCAR, OSTF1, OTOF, OTUD1, OTULIN, OXA1L, OXSR1, P2RX7, P2RY13, P2RY2, PABPC1, PABPC3, PABPC4, PACC1, PADI2, PAG1, PAK1, PAK2, PALLD, PANX2, PAPLN, PAPOLG, PARP14, PARP8, PARP9, PARVG, PBRM1, PBX2, PBX3, PCBP1, PCBP2, PCNX1, PCNX3, PCNX4, PCSK5, PCSK7, PCYT1A, PDCD10, PDCD6IP, PDE1B, PDE3B, PDE4A, PDE4D, PDE7A, PDE8A, PDK4, PDLIM5, PDLIM7, PDP1, PDXK, PEAK3, PECAM1, PELI1, PER1, PFKFB3, PFKFB4, PGAM1, PGAP6, PGCKA1, PGD, PGGHG, PGP, PGPEP1, PHACTR3, PHC2, PHF2, PHF20L1, PHF21A, PHF3, PHIP, PHKA2, PHLDA1, PHLDA2, PHTF2, PI4K2A, PI4KA, PICALM, PID1, PIGS, PIK3AP1, PIK3C2A, PIK3CB, PIK3CD, PIK3R2, PIK3R5, PIKFYVE, PILRA, PIP4P2, PITPNA, PITPNM1, PIWIL4, PJA2, PKN1, PKN2, PLAGL2, PLAUR, PLB1, PLBD1, PLCB2, PLCB3, PLCG2, PLD1, PLD2, PLD3, PLEC, PLEK, PLEKHA2, PLEKHB2, PLEKHG2, PLEKHG3, PLEKHM1, PLEKHM2, PLEKHO1, PLIN2, PLK3, PLOD1, PLOD3, PLP2, PLPPR2, PLXNB2, PNP, PNPLA2, PNPLA6, POFUT4, POGK, POLD4, POLE3, POLE4, POLK, POLR2J3, POR, POTEI, POU2F2, PPARA, PPARGC1A, PPARGC1B, PPFIA1, PPFIA4, PPIF, PPM1G, PPM1M, PPP1R12A, PPP1R12B, PPP1R12C, PPP1R15A, PPP1R27, PPP1R3D, PPP1R9B, PPP2R2A, PPP2R2D, PPP2R5A, PPP2R5E, PPP6R2, PPTC7, PRAM1, PRCP, PRDM2, PREX1, PRKACA, PRKAG2, PRKAR2A, PRKAR2B, PRKCA, PRKCB, PRKCD, PRKCSH, PRKX, PRLR, PRMT2, PROK2, PRP4K, PRPF19, PRPF38B, PRR11, PRR12, PRR14L, PRRC2C, PRRG4, PRSS36, PSAP, PSEN1, PSRC1, PSTPIP1, PSTPIP2, PTAFR, PTBP3, PTDSS1, PTEN, PTGR3, PTK2B, PTK6, PTP4A2, PTPN12, PTPN18, PTPN2, PTPN6, PTPN9, PTPRA, PTPRC, PTPRE, PTPRJ, PTPRO, PURA, PXK, PYCARD, PYROXD1, QKI, QSER1, QSOX1, RAB11FIP1, RAB12, RAB21, RAB24, RAB27A, RAB29, RAB31, RAB44, RABGAP1L, RABGEF1, RABL6, RAC1, RAD23B, RALB, RALGAPB, RAP1A, RAP1GAP2, RAPGEF1, RARA, RASGEF1B, RASGRP4, RASSF2, RASSF3, RASSF4, RASSF5, RB1CC1, RBM25, RBM33, RBM47, RBMS1, RBPJ, RC3H1, RCBTB2, RCC2, RCN3, RCOR1, REEP3, REEP4, REEP5, REL, RELB, RELT, REPS2, RESF1, RETN, RFLNB, RGS18, RGS19, RGS2, RHBDF2, RHBDL2, RHOB, RHOG, RHOQ, RHOU, RIC1, RICTOR, RILPL2, RIN1, RINL, RIOK3, RIPOR2, RNASE2, RNASE3, RNASE6, RNASEK, RNASET2, RNF13, RNF130, RNF135, RNF141, RNF149, RNF166, RNF169, RNF175, RNF19B, RNF213, RNF44, RNH1, RNPEP, RNPEPL1, ROCK1, ROCK2, ROGDI, RORC, RP2, RPF1, RPL28, RPL39L, RPS6KA1, RPS6KA3, RPS6KA4, RPS6KA5, RRBP1, RREB1, RRP12, RSF1, RSRC1, RTN4, RUMY1, RUMY2, RUNX2, RXFP2, RXRA, RYBP, RYR1, S100A10, S100A11, S100A12, S100A4, S100A6, S100A8, S100A9, S1PR3, SAMD1, SAMD4A, SAMD4B, SAMD8, SAMD9, SAMD9L, SAMHD1, SAMSN1, SAP30, SAPCD2, SAT1, SBF2, SBNO2, SCAF1, SCAF11, SCGB3A2, SCIMP, SCLT1, SCNM1, SCPEP1, SCUBE1, SDC2, SDCBP, SDF2L1, SDR42E2, SEC11A, SEC14L1, SEC16A, SEC24D, SEC63, SECTM1, SELENON, SELENOO, SELPLG, SEMA4A, SEMA4D, SENP6, SERINC2, SERPINA1, SERPINB10, SERPINB2, SERPINB8, SERPINI2, SERTAD3, SESN2, SESTD1, SETD1B, SETD2, SETD5, SETDB1, SETX, SFMBT1, SFT2D2, SGK1, SGMS2, SGSH, SGSM2, SH2B3, SH2D3C, SH3BP1, SH3BP2, SH3BP5, SH3GLB2, SH3KBP1, SHC2, SHKBP1, SHTN1, SIDT2, SIGIRR, SIGLEC1, SIGLEC10, SIGLEC14, SIGLEC16, SIGLEC5, SIGLEC7, SIGLEC9, SIK1, SIK3, SIPA1, SIRAL2, SIRPA, SIRPB1, SIRPB2, SIRPD, SIRT7, SKAP2, SKI, SKIL, SLA, SLAMF7, SLC11A1, SLC12A6, SLC12A9, SLC15A2, SLC15A3, SLC15A4, SLC16A3, SLC16A5, SLC16A6, SLC20A1, SLC22A15, SLC24A4, SLC25A20, SLC25A21, SLC25A24, SLC25A28, SLC25A37, SLC26A11, SLC26A6, SLC27A4, SLC29A1, SLC2A14, SLC2A3, SLC2A6, SLC2A9, SLC31A1, SLC31A2, SLC35E1, SLC36A1, SLC36A4, SLC37A2, SLC38A12, SLC39A7, SLC43A2, SLC44A1, SLC45A4, SLC49A4, SLC67A1, SLC6A6, SLC71A2, SLC7A7, SLC8A1, SLC9A1, SLC9A8, SLCO3A1, SLCO4C1, SLFN12, SLFN5, SLITRK4, SLMAP, SLTM, SLX1A, SLX1B, SMAD2, SMAP2, SMARCA2, SMC1A, SMCHD1, SMCO4, SMCR8, SMG1, SMIM14, SMNDC1, SMPDL3A, SMURF1, SNN, SNTB2, SNX10, SNX13, SNX18, SNX24, SNX27, SNX29, SNX30, SNX6, SOAT1, SORT1, SOS1, SOS2, SOX13, SP1, SP100, SP110, SP140, SPA17, SPAG9, SPATA1, SPATA13, SPCS3, SPDYE1, SPDYE18, SPECC1, SPEN, SPG11, SPI1, SPOPL, SPPL2A, SPPL3, SPTLC2, SPTSSA, SRD5A1, SRF, SRGAP1, SRGAP2, SRGAP2B, SRGAP2C, SRGN, SRPK2, SRRM2, SRSF4, SSH1, SSH2, SSTR2, ST14, ST3GAL5, ST3GAL6, ST8SIA4, STAB1, STAC3, STAG2, STARD8, STAT1, STAT2, STAT6, STEAP4, STK10, STK11, STK11IP, STK17B, STK24, STK38, STK39, STK4, STRN4, STS, STX10, STX11, STX12, STX16, STX4, STX7, STXBP2, SUCLG2, SUGP2, SULF2, SULT1A3, SULT1B1, SUN1, SUPT5H, SUSD1, SUSD6, SYAP1, SYCP2, SYK, SYNE3, SYNJ1, SYT17, SYT2, TACC1, TADA2B, TADA3, TAF1, TAF12, TAF13, TAF1B, TAF4, TAGAP, TAMALIN, TAOK1, TASL, TASOR, TASOR2, TBC1D1, TBC1D10B, TBC1D12, TBC1D2, TBC1D5, TBC1D8, TBC1D9, TBL1X, TBXAS1, TCF20, TCF25, TCF7L2, TCHP, TCIRG1, TCOF1, TDRD7, TDRD9, TECPR1, TEDC1, TENT4B, TEP1, TEPSIN, TES, TESC, TET2, TET3, TEX2, TFEB, TFEC, TGFB1, TGFBI, TGFBR2, TGM2, TGOLN2, THEMIS2, TIMP1, TIMP2, TIPARP, TK2, TKT, TLE4, TLK2, TLN1, TLR1, TLR2, TLR4, TLR5, TLR6, TLR7, TLR8, TM9SF3, TMED10, TMEM120A, TMEM127, TMEM131, TMEM154, TMEM164, TMEM167A, TMEM170B, TMEM175, TMEM38A, TMEM63B, TMEM71, TMOD3, TMPO, TMSB10, TMSB4X, TMSB4Y, TMT1A, TMT1B, TMTC2, TMUB2, TNFAIP2, TNFAIP6, TNFAIP8, TNFRSF10B, TNFRSF14, TNFRSF1B, TNFSF10, TNFSF13B, TNFSF9, TNK2, TNNI2, TNNT1, TNS3, TOB2, TOM1, TOP1, TOR4A, TP53INP2, TPCN2, TPGS1, TPM4, TPMT, TPP1, TPPP3, TPR, TPT1, TRABD, TRAF3, TRAFD1, TRAK1, TRAPPC10, TRAPPC14, TREM1, TRERF1, TRIB1, TRIM11, TRIM25, TRIM28, TRIM33, TRIM38, TRIM44, TRIM7, TRIM8, TRIO, TRIOBP, TRIP12, TRPM2, TRPM4, TSHZ3, TSKS, TSPAN14, TSPAN4, TSPO, TSPOAP1, TST, TTBK2, TTC13, TTC21A, TTC39C, TTC7A, TTL, TTLL3, TTLL4, TTYH3, TUBB2B, TUBGCP2, TUG1, TUT7, TWF2, TXNDC11, TXNIP, TYK2, TYMP, TYROBP, U2AF2, UAP1L1, UBAC1, UBALD2, UBASH3B, UBE2D1, UBE2E1, UBE2E2, UBE2J1, UBE2M, UBE2Q1, UBE2Q2, UBE2R2, UBE3C, UBE4A, UBL3, UBN1, UBP1, UBQLN1, UBR2, UBR3, UBR4, UBR5, UBXN11, UCP2, UEVLD, UGCG, UGGT1, UHMK1, UIMC1, ULK1, ULK2, UNC119, UNC5A, UNC93B1, UPF1, UPK3A, UPP1, UQCRB, USF2, USF3, USP15, USP16, USP24, USP25, USP3, USP32, USP34, USP48, USP7, USP8, UTRN, UVRAG, UVSSA, VAMP3, VASH1, VASP, VAV1, VAV2, VAV3, VCAN, VCL, VCPIP1, VDR, VEGFA, VIM, VIPR1, VMP1, VNN1, VNN2, VPS13B, VPS13C, VPS13D, VPS28, VPS53, VPS8, VPS9D1, VSIG2, VSIR, VSTM1, WAC, WAPL, WARS1, WAS, WASHC4, WBP1L, WDFY1, WDFY2, WDFY3, WDFY4, WDR13, WDR26, WDR45B, WDR70, WDR74, WDR82, WHAMM, WIPF2, WIPI1, WIPI2, WNK1, WSB1, WSB2, WWP2, XAGE1A, XAGE1B, XIAP, XPO1, XPO6, XRCC4, XRN2, YPEL2, YTHDF1, YWHAZ, YY1, ZBED11, ZBP1, ZBTB18, ZBTB4, ZBTB43, ZBTB47, ZBTB48, ZBTB7A, ZBTB7B, ZC3H13, ZC3H18, ZC3H4, ZCCHC2, ZCCHC24, ZCWPW1, ZDHHC18, ZDHHC20, ZDHHC3, ZDHHC5, ZDHHC7, ZEB2, ZFAND3, ZFAND5, ZFC3H1, ZFHX3, ZFP36, ZFP36L1, ZFP91, ZFYVE16, ZMAT2, ZMIZ2, ZMYM2, ZNF106, ZNF143, ZNF217, ZNF318, ZNF385A, ZNF407, ZNF438, ZNF467, ZNF503, ZNF513, ZNF516, ZNF592, ZNF609, ZNF641, ZNF703, ZNF710, ZNF787, ZNF800, ZNFX1, ZNRF2, ZRSR2, ZSWIM6, ZSWIM8, ZXDC, ZYG11B, ZYX, ZZEF1

Column: 41467_2021_21650_MOESM5_ESM.xlsx-002_DE-CD34-_Blasts_HBZ
Caption: all four patients along with data from CD34+ bone marrow cells of a healthy individual**2**  Supplementary Data 2
Genes (908): ABCA7, ABCC2, ABCC3, ABLIM3, ACSM2A, ACSM2B, ACTR3, ADA2, ADAM23, ADD2, AFF2, AHNAK2, AIFM3, AK6, AKR1C1, AKR1C2, ALDH3B1, ALDOA, ALG14, ALOX5AP, AMHR2, ANK1, ANKRD11, ANLN, ANO8, ANP32E, ANXA2, ANXA5, AP1S3, AP5B1, APAF1, APBA2, APOBEC3B, APOBR, APOC1, APOE, ARHGAP11A, ARHGAP21, ARHGAP26, ARHGAP42, ARHGAP6, ARHGEF10L, ARHGEF11, ARID3A, ARPC1B, ASF1B, ASPM, ATAD3A, ATIC, ATP11A, ATP2A2, ATP5MC3, ATP5ME, ATP5MF, ATP5MG, ATP5MK, ATP5PD, ATP5PF, ATP6V0D1, ATP7B, AUNIP, AURKA, AURKAIP1, AURKB, AZU1, B4GALT2, B9D1, BASP1, BAZ1B, BCL2L11, BCL2L12, BEND3, BICDL1, BIRC5, BLM, BLVRB, BOLA3, BOP1, BPNT2, BRCA1, BRCA2, BRI3BP, BUB1, BUB1B, C2, C2orf81, C3, C8orf88, CACNA1I, CACNA2D3, CACNA2D4, CADM1, CALB1, CALM1, CALU, CAMK2D, CANX, CARHSP1, CASP5, CAST, CATSPER1, CBS, CCDC150, CCDC50, CCL23, CCNA1, CCNA2, CCNB1, CCNB2, CCNF, CCR1, CCT5, CD180, CD1D, CD300LB, CD320, CD36, CD84, CD86, CD93, CDC20, CDC25C, CDC42EP1, CDC45, CDC6, CDCA2, CDCA3, CDCA5, CDCA8, CDH23, CDK1, CDKN2C, CDKN3, CDT1, CEBPD, CENPA, CENPB, CENPE, CENPF, CENPK, CENPM, CENPU, CENPW, CEP55, CES1, CFAP46, CFAP54, CFAP74, CFD, CHAF1A, CHCHD10, CHD7, CHL1, CHST15, CHST2, CIT, CITED4, CKB, CKS1B, CLEC12A, CLEC1B, CLEC2A, CLEC4D, CLPB, CLSPN, CLSTN2, CLTCL1, CMIP, CMKLR1, CNRIP1, CNTN5, COCH, COL14A1, COL18A1, COL2A1, COL5A3, COL6A3, COL6A5, COL9A2, COLGALT2, COX5A, COX6A1, COX6B1, COX7B, COX8A, CPEB3, CPM, CPSF2, CRYBG1, CSF1R, CSNK2B, CSTA, CT45A1, CT45A10, CT45A2, CT45A3, CT45A5, CT45A9, CTNNAL1, CTSH, CTSL, CTTN, CUL9, CX3CR1, CXADR, CXCR2, CYB5R2, CYBB, CYCS, CYP1B1, DAAM1, DAAM2, DAZAP1, DCC, DDX21, DEFB1, DEFB119, DEPDC1, DESI1, DGKB, DHFR, DHRS3, DHRS9, DIAPH1, DIAPH3, DLC1, DLGAP5, DMXL2, DNAAF5, DNAH5, DOK2, DPH3, DPP10, DPP6, DTL, DTNA, DVL1, DYNC2I2, ECE1, EEA1, EEF1E1, EFHD2, EIF2S2, EIF3B, EIF4G1, EIF5A, EIF5AL1, ELAVL1, ENTPD1, EPCAM, EPHB4, EPN1, ESCO2, ESPL1, ETV1, EVI5, EZH2, F13A1, F5, FAF1, FAM107B, FAM114A1, FAM120A, FAM178B, FAM20B, FAM20C, FAM3B, FAM89A, FANCD2, FASN, FBN2, FBP1, FCER1G, FCER2, FCGR1A, FCGR2A, FEN1, FEZ1, FGD2, FGD4, FGF9, FGL2, FGR, FH, FLNA, FLNC, FMN1, FOSL1, FOXP2, FTL, FUT1, FUT4, G0S2, GABBR1, GAD1, GAGE12B, GAGE12C, GAGE12J, GAGE2B, GAGE4, GAL, GALE, GAPVD1, GAREM2, GAS2L1, GAS2L3, GAS7, GATA1, GCAT, GCLM, GCN1, GGA2, GGT1, GINS2, GIPR, GM2A, GMNN, GMPS, GNB1, GNB1L, GNB2, GNG5, GOLGA6L7, GOLGA8M, GOLGA8N, GOLGA8S, GPR65, GPR85, GPT, GRIK1, GRN, GRTP1, GSR, GSTP1, GTSE1, GTSF1, H2AX, H2AZ1, H4C9, HAL, HBA1, HBA2, HBG1, HBG2, HBQ1, HBZ, HDDC2, HDGF, HES6, HHIPL1, HIGD1A, HIP1, HIPK2, HJURP, HK3, HMCN2, HMGA1, HMGB3, HMMR, HNMT, HNRNPD, HNRNPLL, HNRNPUL1, HOMER3, HOXA3, HOXB4, HRH2, HROB, HSPA6, HSPE1, HYOU1, ICMT, IFI30, IGF2BP1, IGF2R, IGSF6, IL13RA1, IL17RA, IL1RAP, IL31RA, IPCEF1, IPO8, IQCE, IQGAP1, IQGAP3, IRAK1, IRF2BP2, IRF8, IRS2, ISLR2, ITGA7, ITGAM, ITGAX, ITGB3, ITPKA, JTB, KBTBD11, KBTBD12, KCNB1, KCNC1, KCNC4, KCNE3, KCNH2, KCNH6, KCNJ9, KCNK6, KCTD1, KCTD12, KDR, KEL, KHSRP, KIAA0930, KIF14, KIF15, KIF18B, KIF1C, KIF20A, KIF20B, KIF22, KIF23, KIF2C, KIF4A, KIF5C, KLF1, KLF4, KMT5A, KNL1, KNSTRN, KPNA2, KYNU, L1TD1, LAMA1, LGALS1, LGALS12, LGALS2, LGALS3, LGI4, LILRA2, LILRB4, LIN7A, LMNA, LMNB1, LMNB2, LMO4, LPL, LRFN4, LRG1, LRP8, LRRC59, LTBP1, LTK, LUC7L2, LY86, LYAR, LYST, LYZ, MAD2L1, MAFB, MAP1B, MAP4K4, MAPK1, MAPKAPK2, MARCKS, MARCO, MARK1, MCM10, MCM4, MCM8, MDH2, MEGF9, MEIOB, MFSD1, MFSD2B, MICAL2, MICALL2, MICOS10, MITF, MIX23, MKI67, MLYCD, MND1, MNDA, MOB3B, MOCS3, MON1A, MOSPD3, MPEG1, MPO, MPP2, MRPL14, MRPL35, MRPL41, MS4A3, MS4A4E, MS4A6A, MS4A7, MT-ATP6, MT-ATP8, MT-CO2, MT-ND2, MT-ND3, MT-ND4, MT-ND6, MT1G, MTCL1, MTFR2, MTHFD2, MTMR11, MTSS1, MUC12, MUC19, MXRA8, MYBL2, MYL4, MYO16, MYO1F, MYO3A, MYO3B, MYO6, MYOF, MYOM3, MYRF, MZT2A, MZT2B, NACC1, NACC2, NADK, NCAM1, NCAPD2, NCAPG, NCAPG2, NCAPH, NCF1, NCF2, NCR3LG1, NDC80, NDFIP2, NDUFA13, NDUFA8, NDUFAB1, NDUFB9, NDUFC2, NDUFS5, NDUFS6, NDUFS7, NEB, NECTIN1, NEIL3, NEK2, NEO1, NFIB, NIBAN2, NID1, NME2, NMU, NOM1, NOP16, NOSTRIN, NPHP4, NSMF, NT5DC2, NTRK3, NUCKS1, NUF2, NUFIP2, NUP155, NUP210, NUP62, NUSAP1, NXPE3, OR7C1, ORC6, OSBPL8, OSCAR, OTUD7B, P2RY2, PA2G4, PABPC3, PADI2, PAK1IP1, PAK3, PBK, PC, PCLAF, PCNA, PCSK5, PCSK7, PCTP, PDE4A, PDE4D, PDGFA, PDGFRA, PDXK, PGAM1, PGAM5, PGP, PHACTR3, PHF19, PI4KA, PID1, PIF1, PIWIL4, PKHD1L1, PKLR, PKMYT1, PKP3, PLAUR, PLD1, PLD3, PLEC, PLIN2, PLK1, PLOD1, PLPPR3, PLXNA4, PMP22, PNMT, POLD1, POLE, POLQ, POLR2I, POLR2L, POTEE, PPA1, PPARGC1A, PPARGC1B, PPIA, PPIAL4C, PPIF, PPIH, PPP1R14A, PPP1R14B, PPP1R27, PPP1R9B, PRAME, PRC1, PRELID1, PRKAR2A, PRKAR2B, PRKCA, PRKCD, PRKDC, PRLR, PRND, PRR11, PSAT1, PSMA1, PSMB2, PSMD14, PSMG1, PTAFR, PTBP1, PTGER3, PTP4A2, PTPRB, PTPRJ, PTTG1, PUSL1, PXMP2, PYCR1, QKI, RAB11FIP1, RAB27A, RAB31, RABL6, RAC1, RACGAP1, RAD51AP1, RAN, RANBP1, RANGAP1, RASSF4, RBM25, RBM47, RBMS1, RBPMS2, RCC2, RDH10, RECQL4, REEP6, RELN, RFC4, RFC5, RFESD, RHAG, RHBDL2, RHBDL3, RHOBTB3, RHOU, RMI2, RNASE1, RNASE2, RNASE3, RNASE6, RNH1, ROR2, RPA1, RPH3A, RPL39L, RPS10, RRM2, RRP12, RUMY1, RUMY2, RUMY3, RUMY4, RUNX1T1, RYR1, S100A10, S100A11, S100A9, SACK1D, SAMHD1, SAPCD2, SASH1, SATB2, SCIMP, SCPEP1, SCUBE1, SDF2L1, SEL1L3, SELENON, SERBP1, SERINC2, SERPINB10, SERPINB2, SERPINB8, SGK1, SGO1, SGSH, SH2B3, SH3BP1, SHC2, SHC3, SHCBP1, SHROOM3, SHTN1, SIRPB1, SIX4, SKA1, SKA3, SLC10A4, SLC11A1, SLC14A2, SLC15A2, SLC16A1, SLC16A12, SLC1A2, SLC1A5, SLC22A15, SLC24A3, SLC25A10, SLC25A20, SLC25A21, SLC25A3, SLC25A37, SLC25A5, SLC26A2, SLC2A14, SLC2A9, SLC38A12, SLC45A4, SLC52A1, SLC8A1, SLCO4C1, SLFN5, SLIRP, SLX1A, SMC1A, SMIM1, SNRNP25, SNRPD1, SNRPE, SNRPF, SNRPG, SNX24, SNX9, SORT1, SOX13, SPAG5, SPC24, SPC25, SPDL1, SPOCK1, SPTA1, SPTBN2, SPX, SRGAP1, SRGAP3, SRGN, SRM, SRRM4, SRSF1, SSBP1, SSR3, SSX2IP, ST3GAL3, ST6GALNAC1, STAR, STEAP3, STIL, SUB1, SUCLG2, SULF2, SV2C, SYCP2L, SYT17, TACC2, TADA3, TAOK1, TBC1D30, TCF7L1, TDRD9, TEDC1, TESC, TFCP2L1, TFR2, TFRC, TGFBI, TGFBR3, TGM2, THAP7, THOP1, TIMELESS, TIMM10, TIMP1, TK1, TKT, TLCD4, TLR2, TLR4, TMA7, TMEM170B, TMEM229A, TMEM258, TMEM97, TMTC1, TNFRSF12A, TNFRSF19, TNFRSF1B, TNFSF13B, TNFSF15, TNFSF9, TNNT1, TNS3, TOMM40, TOMM5, TOP1MT, TOP2A, TPX2, TREM1, TRIB2, TRIM28, TRIP13, TROAP, TRPC6, TRPM4, TSKS, TST, TTK, TTL, TUBA1C, TUBB, TUBB2A, TUBB2B, TUBB4B, TUBB6, TYMP, TYMS, TYROBP, UBAC1, UBE2T, UBL4A, UBP1, UBXN10, UCHL3, UGCG, UGGT1, UGGT2, UHRF1, UNC13B, UQCR11, UQCRB, UQCRH, UQCRHL, UQCRQ, USH2A, VARS1, VCAN, VLDLR, WARS1, WDFY3, WDHD1, WDR72, WEE1, WFDC1, WWTR1, XAGE1A, XAGE1B, XRCC2, XYLB, YBX1, YDJC, YIF1B, ZEB2, ZNF318, ZNF534, ZWINT
